Gene lists read by software from the paper's tables and supplementary files (Rummagene). Names were converted to human gene symbols, whatever the organism studied; row order is not kept.

Genes (167): A2M, ABCG1, ACE, ACP5, ALDH1A1, ALOX5, APOC1, AQP9, ARHGAP18, ARRDC4, ASPH, BASP1, BATF, BCL2A1, BHLHE41, C1QA, C1QB, C1QC, C1orf162, C1orf56, C5AR1, CAT, CAV1, CCL18, CCL2, CCRL2, CD163, CD300E, CD36, CD37, CD52, CD68, CD83, CD93, CFD, COLEC12, CSTA, CXCL16, CYBB, CYP27A1, CYRIA, DAB2, DOCK4, DUSP4, EMB, EMILIN2, EMP1, EMP3, ENG, EPB41L3, EREG, FABP4, FABP5, FBP1, FBXO32, FCER1G, FCGR3A, FCN1, FERMT3, FGR, FOSB, FPR1, FRMD4A, GLDN, GLIPR2, GPR65, H1-2, HBEGF, HCK, HCST, IER5L, IGFBP2, IL1A, IL1B, IL3RA, IL6, ITGAX, ITGB8, JUNB, JUND, KCTD12, KLF4, LAIR1, LAPTM5, LBH, LILRB3, LIPA, LST1, LY86, LYZ, MARCO, MATK, MCEMP1, MCOLN1, MITF, MMP14, MMP19, MMP9, MNDA, MOB3B, MRC1, MS4A4A, MS4A7, MSR1, NCF2, ODC1, OLR1, OSCAR, OTUD1, PAPSS2, PCOLCE2, PDIA4, PDIA6, PDLIM1, PECAM1, PER1, PIK3IP1, PILRA, PLAU, PLBD1, PMP22, PNPLA6, PPARG, PTAFR, PTGER4, QKI, RBP4, RCAN1, RETN, RGCC, RGS16, S100A9, S100P, SAA1, SAMHD1, SDS, SERPING1, SGK1, SH3BP5, SIGLEC1, SIRPA, SLA, SLC11A1, SLC15A3, SLC16A6, SLC31A2, SLC7A7, SLCO2B1, SMAD7, SOCS3, SPI1, SPP1, STX11, TESC, TFF3, THBD, THEMIS2, TIMP1, TLR4, TNS3, TTC39C, TTYH3, TUBB6, TYROBP, VCAN, VIM, VSIG4
Column: 12935_2024_3571_MOESM2_ESM.xlsx-Table_S1-Table_S1_efferocytosis_related_genes

Paper: PMC11585238
